Gene lists read by software from the paper's tables and supplementary files (Rummagene). Names were converted to human gene symbols, whatever the organism studied; row order is not kept.

Genes (11): EGF, IL5, IL2, IL10, CCL2, CXCL10, IL17A, IL13, IL4, IL6, IL1RN
Column: v1.xml-TABLE_2-Cytokine

Paper: PMC4060966
